Paper: PMC5680560
Source: Rummagene, which extracts columns of genes from supplementary tables. Genes are given as human symbols even where the study used another organism, and not in the table's order.

Column: aging-09-2137.nxml--Reported_p53_target_genes
Caption: qPCR. QPCR was performed using primers and probe sets from Roche Universal Probe Library (https://lifescience.roche.com/en_ca/brands/universal-probe-library.html?_ga=1.38905**4**)DUSP1IGFBP3IGFBP5ATF3SLC7A11ALDH1L2Serpine1NOXARGCCIGFBP7DKK1DDIT3PPP1R3CNOLC1NTN4SVEP1PROCRESM1IGFBP4IGFBP6SOCS1GDF15GADD45B
Genes (19): ABHD4 ALDH1L2 BCAT1 DDB2 DDIT3 DKK1 DUSP1 GADD45B GDF15 IGFBP3 IGFBP7 LOXL1 LRP1 PMAIP1 PROCR RGCC SAT1 SERPINE1 SLC7A11

Column: aging-09-2137.nxml--DiRE_Analysis
Genes (15): ABCA8 ATF3 CITED4 CYGB DEPDC1B ESM1 FAM234B LDAF1 NOLC1 NTN4 PCDH10 PPP1R3C SRPX2 SVEP1 ZNF2

Column: aging-09-2137.nxml--Gene_symbol
Genes (22): ALDH1L2 ATF3 DDIT3 DKK1 DUSP1 ESM1 GADD45B GDF15 IGFBP3 IGFBP4 IGFBP5 IGFBP6 IGFBP7 NOLC1 NTN4 PMAIP1 PPP1R3C PROCR RGCC SLC7A11 SOCS1 SVEP1
